Paper: PMC10931977
Gene lists read by software from the paper's tables and supplementary files (Rummagene). Names were converted to human gene symbols, whatever the organism studied; row order is not kept.

Column: ijms-25-02812.nxml-Table_1-miRNA
Genes (10): BCL2, CXCL12, FCGR1A, FGF2, GRN, NFIX, PARP1, PTEN, SOCS1, SPRED1
